Source: Rummagene, which extracts columns of genes from supplementary tables. Genes are given as human symbols even where the study used another organism, and not in the table's order.

Genes (224): ABHD12, ACER3, ACSF3, ACTL6A, ACVR2A, AEBP2, AHNAK, ALDOC, ALG8, ANKRD12, ANXA1, AQP3, ARRDC2, ATG16L1, AVL9, BIRC2, BORCS5, BTG1, C1orf162, CA5B, CAPG, CAT, CCDC14, CCND2, CD2, CD22, CD247, CD52, CD69, CD99, CDK9, CDKN1A, CEP350, CLCN3, CNTRL, COTL1, CSF2, CSTPP1, CTSH, CXCL8, CXXC5, CYSLTR1, DAD1, DDHD2, DDX19B, DDX3Y, DNAJB1, DOK7, DUSP2, EDEM1, EIF3I, EIF4A3, ELP2, EMC2, EML4, EMP3, EPDR1, FLAD1, FNDC3B, FYB1, GADD45B, GALNT11, GATA3, GIMAP2, GPN1, GPR18, GRM7, GTF3C5, HACD2, HIBCH, HIF1A, HLA-DQA1, HMGN3, HSH2D, HSPB1, IAH1, IL18RAP, IL1R1, IMPDH2, IREB2, IRF1, ITGAE, ITGB2, ITK, IVNS1ABP, JMJD1C, JUND, KCNS3, KIAA0232, KLHL20, KLHL7, KLRC1, KRT81, KRT86, LAMTOR5, LARP4, LAYN, LCK, LDHB, LGALS3, LMNA, LRRC41, LTA, LY6E, MADD, MAP7D1, MAPKAPK3, MAX, MBD5, MCL1, MDH1, MFF, MIA2, MITD1, MPZL1, MRPS25, MT-ND3, MXD1, NCF4, NCR2, NDUFS5, NFE2L2, NFKB2, NIBAN1, NME7, NSD1, P2RY10, P4HTM, PAM, PAPSS1, PCYOX1, PDP1, PDZD2, PDZK1, PFKP, PIGC, PIGG, PIH1D1, PLCB4, PLD3, PLSCR1, POLR1C, POR, PPIF, PPM1G, PPP1CB, PRKAR2A, PSMC2, PSMD14, PSME2, RACK1, RAP1GDS1, RBPJ, RCAN1, RGCC, RGS2, RHBDD2, RHOBTB3, RHOQ, RIPOR1, RNF149, RNF4, RPL4, RPS27L, RRM1, RSRP1, RUNX2, SAMD8, SAT1, SAXO6, SERPINA11, SFI1, SGPL1, SIPA1L1, SLA, SLC35A4, SLC35F5, SLC44A2, SMAD3, SMYD3, SPRY1, SRSF7, STRBP, SYNGAP1, SYTL3, TBC1D15, TBC1D2B, TBPL1, TFRC, TGFB1, TGM2, THBS1, TMEM164, TMEM41A, TMOD3, TMSB4X, TNFAIP3, TNRC6A, TOX4, TRIM52, TSC22D1, TTC21B, TTC5, TYMP, UBASH3A, UFL1, USE1, USP1, VIM, VIRMA, VPS35L, WASHC4, WASHC5, WDR13, WIPF1, WIPF2, XCL1, XCL2, XIAP, XPNPEP1, ZFP36L2, ZMYND11, ZNF362, ZNF441
Column: 41422_2020_445_MOESM11_ESM.xlsx-Cluster_3-MAST_differential_expression_analysis_between_cluster_3_vs_cluster_0_1_and_14
Caption: Supplementary Data S2

Genes (808): ABCB1, ABCB8, ABCD3, ABCG2, ABHD2, ABITRAM, ACER3, ACTR1A, ACVR2A, ADA, ADAM19, ADD3, ADGRE5, ADM, AEBP2, AFAP1L1, AFF1, AGAP3, AHSA1, ALDH3A2, ALOX5AP, AMOTL1, AMPD2, AMPD3, ANAPC5, ANAPC7, ANKMY2, ANKRD26, ANXA1, ANXA5, ANXA6, AOPEP, APBB3, APC, APTX, ARAP2, AREG, ARHGAP9, ARHGDIA, ARID4B, ARIH2, ARRDC3, ASB1, ASIC2, ASNSD1, ATF3, ATG3, ATG7, ATOSA, ATP1B3, ATP5IF1, ATP5MC2, ATP5PO, ATP9B, AZI2, BAG1, BAG4, BANF1, BANK1, BBS9, BCAS2, BCAS3, BCKDHB, BCL11A, BCL2A1, BCL2L13, BCR, BEX2, BHLHE40, BIRC3, BLVRA, BRD10, BTN3A3, C16orf54, C1GALT1, C5orf15, C6orf62, CALM2, CAMK4, CAP2, CAPN1, CASC3, CASD1, CBFA2T2, CBLL1, CCAR1, CCDC102B, CCDC14, CCDC141, CCDC174, CCDC43, CCL20, CCNI, CCNY, CCR6, CCR7, CCT4, CD2, CD22, CD226, CD300LF, CD38, CD48, CD58, CD59, CD63, CD69, CD83, CD96, CD99, CDC14A, CDKN1A, CELF2, CEP164, CEP57, CEP83, CERS5, CFAP44, CHKA, CHMP2A, CIB1, CITED2, CKAP2, CLCF1, CLIC1, CLIC5, CLK3, CNOT6, CNOT8, CNOT9, CNTROB, COL4A3, COPB2, COPE, COQ5, COTL1, COX5B, COX7A2, COX7A2L, COX8A, CPA6, CPNE7, CREM, CRY2, CSF2, CSNK1G3, CSNK2A2, CSRNP1, CSTF1, CSTPP1, CTNNA1, CTNNBL1, CTSB, CTSC, CTSF, CTSH, CTSW, CXCL2, CXCL8, CXCR4, CYB5R1, CYP26A1, CYTH4, DBI, DCAF6, DCTD, DCTN3, DCTN6, DDB1, DDHD2, DDIT4, DDX6, DECR1, DEGS1, DENND4A, DGKA, DGLUCY, DHRS3, DHX8, DNAJB1, DNAJB4, DNAJC19, DOCK8, DONSON, DPP4, DPPA4, DYNC1I2, DYNLT3, DYRK2, EDEM1, EEF1B2, EEF2, EFCAB13, EHMT2, EIF1, EIF3E, EIF3L, EIF4A3, EIF5, ELAPOR1, ELP2, EMC2, EMC7, EMC8, ENPP1, ENY2, EOLA1, EPDR1, EPS15L1, EPS8L2, ERC1, ERMP1, ESYT1, EZR, F13A1, FAM114A1, FAM162A, FAU, FBXL5, FCER1G, FDFT1, FES, FEZ2, FGR, FHOD1, FIP1L1, FKBP5, FOSB, FOXN3, FXR1, FXYD5, FXYD7, FYCO1, GABARAPL2, GALC, GALNT1, GALNT11, GATA3, GATAD2B, GBA2, GIMAP2, GIMAP6, GLA, GLUL, GMFG, GNG2, GNG5, GNL3, GNLY, GOLT1B, GORASP2, GPAT4, GPATCH3, GPATCH8, GPD2, GPN1, GPR183, GPR65, GPX4, GRAMD2B, GRK3, GTF2H3, GTF2I, GYG1, HADH, HAX1, HCLS1, HERC6, HEXB, HGS, HHEX, HIF1AN, HIVEP1, HLA-A, HLA-DPA1, HLA-DRA, HLA-DRB5, HMG20A, HMGN1, HNRNPF, HNRNPR, HOOK1, HOPX, HSH2D, HSPA1B, HSPA8, HSPB1, HTATSF1, HYCC1, IARS1, ICAM1, ICOS, ID2, IDH2, IDH3B, IFFO1, IFITM1, IFITM2, IFT74, IGBP1, IGFBP7, IKZF1, IL16, IL2RA, IL32, IL4R, IL7R, IMPA2, ING3, INTS8, IP6K2, IPCEF1, IQGAP2, IRF7, IST1, ITGA4, ITGA6, ITGAE, ITGAX, ITK, ITM2A, ITM2C, ITPRID2, IVD, JAK3, JMY, JUN, JUNB, JUND, KAT6B, KCMF1, KDM1B, KDM6B, KIAA0232, KLF11, KLF6, KLHL9, KMT2C, KPNA5, KRT81, KRT86, LAMTOR1, LAPTM5, LAYN, LCK, LDHB, LDLRAD3, LDLRAD4, LEKR1, LEPROT, LGALS3, LIF, LINGO4, LMAN2L, LMBR1, LMBRD1, LNPEP, LRCH3, LRRC37B, LRRC41, LRRC8D, LSR, LTA, LTA4H, LTB, LTB4R, LUC7L, LUC7L2, LY6E, LY9, LZIC, MACF1, MADD, MAF, MAFF, MAGEH1, MANEA, MAP3K8, MAPRE2, MARK3, MATN2, MAX, MBD5, MCL1, MCRS1, MED12L, MEF2A, MEIS1, MFSD6, MGA, MIGA2, MIS12, MIS18BP1, MKNK2, MMADHC, MMS19, MOB1B, MPHOSPH6, MPHOSPH9, MPI, MPZL1, MRPL16, MRPL19, MRPL24, MRPL54, MRTFB, MSH2, MSI2, MT-ND1, MT-ND2, MT-ND3, MTCH2, MTFR1, MTNAP1, MVB12B, MXD1, MYB, MYL12A, MYL6, MYO1B, MYO1G, N4BP2, NAB1, NAE1, NARF, NCBP3, NCF4, NCOA1, NCOA4, NCOA6, NCOA7, NCR2, NDEL1, NDRG4, NDUFA6, NDUFAF8, NDUFB1, NDUFB4, NEDD8, NELFCD, NET1, NF1, NFE2L1, NFE2L2, NFKB2, NFKBID, NFKBIZ, NFYC, NGDN, NIBAN1, NINJ1, NKIRAS1, NLK, NMD3, NMT2, NOAZFP, NQO2, NR3C1, NR4A3, NRDC, NRF1, NSD1, NSMCE1, NUCB2, NUDT14, NXT1, OCIAD1, OMA1, OSBPL9, OSM, OST4, OSTF1, OTUD5, OXR1, P2RY10, P4HTM, PABPC4, PACSIN2, PAGE4, PARP8, PAXX, PBXIP1, PCBP3, PDE7A, PDHX, PDXDC1, PDZK1, PELI2, PEX11B, PFKFB3, PFN1, PGGHG, PHACTR4, PHB2, PHC3, PHKB, PHLDA1, PHTF2, PIGH, PIGL, PIM1, PIM3, PITHD1, PLAUR, PLCB4, PLCG2, PLD3, PLEKHB2, PLIN2, PLK3, PLSCR1, PMAIP1, PNP, POLR1F, POMP, POMT1, POP5, POR, PPIA, PPIF, PPIP5K2, PPM1A, PPP1R15A, PPP2CB, PRDX1, PRDX5, PRR5, PSMB3, PSME3, PSMG3, PSTPIP2, PTDSS2, PTER, PTGDR, PTGS2, PTPN6, PTPRC, PWWP3A, RAB11B, RAB40C, RAB4A, RAB9A, RABEP1, RAC2, RAD17, RAD21, RAD54L2, RALB, RAP1GDS1, RASD1, RBBP8, RBKS, RBM5, RBM6, RBM8A, RBPJ, RCAN1, RCOR3, RCSD1, REC8, REPIN1, REV3L, RFTN1, RGCC, RGS1, RGS10, RGS2, RHOBTB3, RIN2, RIPOR2, RNASEH2B, RNF10, RNF111, RNF14, RNF19A, RORA, RORC, RPL27, RPL30, RPL32, RPL35, RPL36, RPL38, RPL41, RPLP1, RPLP2, RPS14, RPS18, RPS21, RPS25, RPS6KA1, RPS7, RTF1, RUFY1, RUNX2, S100A11, S100A4, S100A6, S100PBP, S1PR1, SAE1, SAMD4B, SAMSN1, SAT1, SATB1, SCD5, SDC4, SDCBP, SDCCAG8, SDHB, SEC13, SECISBP2L, SELENOI, SELL, SENP2, SENP6, SERPINB9, SET, SETD3, SETDB1, SF3B5, SFXN2, SGK1, SGSH, SH2D1B, SH3TC1, SHD, SIGLEC7, SKAP1, SKIC8, SLA, SLC16A3, SLC25A46, SLC2A3, SLC38A2, SLC39A7, SLC39A9, SLC41A3, SLC4A10, SLC4A7, SLMAP, SMARCA2, SMARCAL1, SMG7, SMIM24, SNRPC, SNRPN, SNX10, SNX9, SOCS3, SORL1, SOST, SOX4, SPECC1, SPINK2, SPOCK2, SPON2, SPRY1, SPRY2, SRA1, SRGAP3, SRPK2, SRRT, SRSF10, SSR1, STAC, STARD7, STAT1, STK17A, STK17B, STK3, STMN1, STRBP, STX16, STX4, SURF4, SYS1, SYTL2, SZRD1, TANK, TAP1, TARBP1, TASL, TBC1D14, TBC1D31, TBP, TCF12, TCP1, TCP11L2, TENT5A, TERF2IP, TFDP1, TGFBR1, THOC2, TIMCC, TIMP1, TLCD5, TLR2, TM9SF4, TMA16, TMEM109, TMEM147, TMEM164, TMEM38B, TMEM41B, TMPRSS3, TMSB4X, TMX1, TNFAIP3, TNFRSF18, TNFRSF25, TNFSF11, TNFSF13B, TOB1, TOP1MT, TOX2, TOX4, TP53INP1, TPRKB, TRAF3IP3, TRIM13, TRIM27, TRIM4, TRIP4, TRMO, TRMT61B, TRMT9B, TRRAP, TSC22D1, TSLIG1, TSNAX, TSPAN32, TSPO, TSPYL2, TSSC4, TTC3, TTC33, TTN, TUT4, TXK, TYMP, TYROBP, UBA7, UBAC2, UBE2D2, UBE2E3, UBL5, UBL7, UBN2, UFC1, UFL1, UIMC1, UNG, UQCRC1, USP1, USP3, USP33, USP39, VAMP1, VAMP8, VEGFA, VEZT, VIM, VIRMA, VMP1, VPS26A, VPS35L, VPS8, WASHC4, WDR13, WDR7, WDR81, WIPF1, WIPF2, WNT5B, XBP1, XCL1, XCL2, XRCC5, YBX3, YIPF3, YPEL5, YY1, ZBTB35, ZBTB38, ZC3H12A, ZFAND2B, ZFAND6, ZMYM2, ZNF146, ZNF175, ZNF181, ZNF195, ZNF217, ZNF251, ZNF277, ZNF302, ZNF331, ZNF451, ZNF493, ZNF638, ZNF641, ZNF664, ZNF7, ZNF706, ZNF91, ZNHIT3, ZRSR2
Column: 41422_2020_445_MOESM11_ESM.xlsx-Cluster_14-MAST_differential_expression_analysis_between_cluster_14_vs_cluster_0_1_and_3
Caption: Supplementary Data S2

Genes (744): A2M, ABCA7, ABHD15, ABHD2, ABRACL, ACAP1, ACTB, ACTG1, ACVR2A, ADA, ADAM8, AFF3, AHSA1, AIP, AKAP13, ALDH3A2, ALDOC, ALOX5AP, AMPD2, ANKRD26, ANXA1, ANXA5, AOPEP, AP1G2, AP2A2, AP2B1, APC, APEX1, APLP2, APOBEC3G, AQP3, AREG, ARHGAP10, ARHGAP15, ARHGAP25, ARHGAP5, ARHGAP9, ARHGDIA, ARHGDIB, ARIH2, ARL13B, ARL6IP5, ARPC2, ARPC5L, ARRDC2, ARRDC3, ATF3, ATG16L2, ATP1A1, ATP1B3, ATP2A2, ATP5MC1, ATP5MF, ATP6AP2, ATP6V0B, ATP6V0E1, ATP9B, BANF1, BANK1, BATF, BCAS3, BCL11A, BCL2A1, BCOR, BCR, BHLHE40, BIN2, BLTP3B, BMAL1, BORCS5, BRD2, BRD9, BTG2, BTN3A2, C1orf162, C6orf89, C9orf78, CA2, CALM3, CALR, CAP1, CAPG, CAPN7, CAPZA2, CARD19, CASP8, CAT, CBFA2T2, CCDC12, CCL5, CCNDBP1, CCNH, CCR7, CCS, CCT7, CD164, CD2, CD22, CD226, CD247, CD48, CD53, CD63, CD69, CD7, CD74, CD83, CD99, CDC123, CDC42SE2, CDK5RAP1, CDK9, CDKN1A, CELF2, CFL1, CHD4, CHFR, CHKA, CHMP1B, CIAO2B, CIB1, CIRSR, CLCN3, CLEC2B, CLEC2D, CLIC1, CLIC5, CNDP2, CNN2, CNN3, COA1, COPB1, COPB2, COPE, COPS6, CORO1A, COTL1, COX14, COX6B1, CPSF1, CPXM1, CRBN, CREBRF, CRLF3, CSF2, CSNK1G3, CSPP1, CST7, CTDSP1, CTSH, CTSW, CUTA, CXCL1, CXCL2, CXCL8, CYB561D2, CYBA, CYGB, CYP26A1, CYSLTR1, CYTH4, CYTIP, DCK, DCXR, DDIT3, DDOST, DDX10, DDX3X, DDX42, DDX6, DEF6, DENND4A, DEPTOR, DGLUCY, DHX8, DLL1, DMXL1, DNAJB1, DNAJB6, DNAJB9, DOCK5, DOCK8, DOK2, DPP4, DPPA4, DRAM2, DRG1, DUSP1, EAPP, ECD, EDEM1, EDF1, EFHC1, EGR1, EGR2, EIF3L, EIF4A3, EIF4E2, ELL2, ELOVL1, ELOVL5, ELP3, EML3, EMP3, ENPP1, EPAS1, ERC1, EVA1C, EVL, EXOC4, EXOSC8, FAM53C, FAU, FBXO9, FBXW5, FCER1G, FCMR, FERMT3, FIBP, FILIP1L, FIS1, FKBP2, FLOT1, FOSL2, FOXN3, FTSJ1, FUCA2, FUNDC2, FXR1, GADD45B, GALNT1, GALT, GAPVD1, GATA3, GATAD2B, GEM, GLA, GLIPR2, GLOD4, GLRX, GLUL, GMFG, GNA13, GNA15, GNAS, GNG2, GNL3, GNLY, GNPAT, GPR65, GRK2, GRK6, GSTO1, GTF3C1, GUSB, H2BC5, H3C1, H4C3, HADH, HAPLN3, HAT1, HBP1, HCLS1, HCST, HDAC6, HEBP2, HERPUD1, HGS, HHEX, HIF1A, HILPDA, HIPK1, HIVEP1, HLA-C, HLA-DMA, HLA-DQA1, HLA-DQB1, HLA-DRA, HLA-DRB1, HLA-DRB5, HLA-E, HMGN2, HMGXB4, HMOX2, HNRNPF, HNRNPR, HOPX, HOXB2, HPN, HPRT1, HSH2D, HSP90B1, HSPA1B, HSPA6, HSPB1, HTT, HUWE1, HYCC1, ICAM1, ICOS, ID2, IFI44, IFITM1, IFITM2, IFITM3, IFRD1, IGFBP7, IL16, IL18R1, IL18RAP, IL1R1, IL2RA, IL2RB, IL2RG, IL32, IL4I1, IL4R, INPP5K, INSIG2, INTS10, INTS6, IP6K2, IPCEF1, IRF2BP2, IRF4, IRF8, ISOC1, ITGAE, ITGAX, ITGB1, ITGB2, ITK, ITM2A, ITM2B, ITPR1, JADE1, JAML, JCHAIN, JUN, JUNB, KCNAB2, KDM4B, KDM6B, KIT, KLF11, KLF4, KLHDC4, KLRF2, KMT2E, KTN1, LAMTOR1, LAT2, LCK, LDLRAD3, LDLRAD4, LEKR1, LGALS1, LGALS3, LGALS8, LIMD1, LIMD2, LIMK2, LMBRD1, LMNA, LPXN, LRP1, LRRC41, LRRFIP1, LSM14A, LST1, LTA4H, LTB, LY6E, M6PR, MADD, MAEA, MAFF, MAGED2, MAN2A2, MAP3K7, MAPK8, MAPKAPK3, MAT2B, MAX, MBD5, MCCC2, MCUB, MDH1, MED10, MED12L, MED15, MEF2A, MEPCE, METTL17, MFGE8, MFSD6, MGA, MLLT10, MMADHC, MMS19, MON1B, MORC3, MPRIP, MPZL3, MRPL20, MRPL54, MSH6, MT-ND4, MVP, MYADM, MYC, MYL12A, MYL12B, MYO1B, NAA60, NABP1, NAF1, NAGK, NCF4, NCOA1, NCR3, NDUFA12, NDUFAF7, NDUFB10, NDUFB4, NDUFS2, NECAP2, NEK1, NFE2L2, NFIL3, NFKB1, NFKBID, NFKBIZ, NGDN, NIBAN1, NINJ1, NIPSNAP2, NNT, NOL7, NOP53, NR1H2, NR4A3, NSD1, NT5C, NUCB2, NUDT14, NUP54, NUP98, NXT1, OPTN, OSBPL9, OTULIN, OXSR1, P2RY10, P4HA1, PABPC4, PAK1, PAM, PARK7, PAXX, PCBP3, PCM1, PCNX4, PDCD5, PDE4B, PDE7A, PDHA1, PDZD2, PDZK1, PEBP1, PFKFB2, PFKFB3, PFKP, PFN1, PGGHG, PHKB, PHYKPL, PIGG, PIGL, PIH1D1, PIK3CA, PIK3IP1, PIM1, PIP4K2A, PLAC8, PLAGL1, PLD1, PLD3, PLP2, PLSCR1, PLXDC2, PMAIP1, PNRC1, POLB, POLR1F, POLR2E, POLR2F, POLR2G, POLR3C, POMT1, POR, PPFIBP1, PPID, PPIE, PPIF, PPIL2, PPP1R10, PPP3CA, PPWD1, PRKCE, PRKRA, PRMT2IP, PRMT9, PRNP, PRPF3, PSD4, PSMA3, PSMB3, PSMB4, PSMB8, PSMB9, PSMD5, PSME3, PSMG3, PSTPIP2, PTBP2, PTGDR, PTGS2, PTPN22, PTPN6, PXYLP1, R3HDM4, RAB29, RABGAP1L, RAC2, RAD23A, RAD54L2, RANBP2, RASD1, RBPJ, RCAN3, RFTN1, RGCC, RGS10, RGS2, RIPK2, RIPOR1, RNASET2, RNF114, RNF149, RNF5, RNF6, RNPEPL1, RORC, RPA1, RPL10, RPL15, RPL22, RPL24, RPL5, RPLP0, RPS17, RPS4X, RPS9, RRBP1, RTF1, S100A10, S100A11, S100A4, S100A6, S100B, SAMD8, SAMSN1, SASH3, SCAMP3, SCML4, SCN1B, SCPEP1, SDC4, SDCCAG8, SDHD, SEC14L1, SECISBP2L, SELENOS, SELENOW, SELL, SELPLG, SEMA4A, SETD5, SF3B6, SH2D1B, SH2D3A, SH3BGRL3, SH3BP2, SHD, SIGIRR, SKAP1, SKIC8, SKIL, SLA, SLC19A2, SLC1A4, SLC2A3, SLC39A10, SLC39A9, SLC41A1, SLC44A2, SLC4A10, SLC6A6, SMAP2, SMARCA2, SMG7, SMIM3, SMIM7, SNRPA1, SNRPG, SNX29, SNX9, SOX4, SP140, SP2, SP3, SPECC1, SPOCK3, SPTLC3, SRGN, SRPK2, SRRM1, SRRT, SRSF5, ST3GAL1, STAC, STIM1, STING1, STIP1, STK17A, STK17B, STMN1, STOM, STRBP, STT3A, STX4, SUGP2, SUMO1, SVIL, SVIP, SYNGAP1, SYTL2, TAB2, TAF15, TAF7, TAGAP, TAPBP, TBC1D14, TBCB, TBCC, TBXAS1, TCF7, TCP11L2, TES, TGIF1, THBS1, TIMCC, TIMP1, TIPARP, TMBIM1, TMC8, TMCO1, TMED9, TMEM175, TMEM258, TMEM71, TMSB4X, TNF, TNFAIP8, TNFRSF14, TNFRSF18, TNFRSF4, TNFSF10, TNFSF11, TNFSF13B, TOB1, TOB2, TPM2, TPM4, TRDMT1, TRIM27, TRIM4, TRPM7, TSEN54, TSN, TSPAN32, TSPAN5, TSPYL2, TTC3, TUBB4B, TUFM, TXNIP, TYK2, TYMP, TYROBP, UBE2A, UBE2B, UBE2L6, UBL5, UFL1, UNC13D, USP1, USP20, USP3, USP8, VAMP8, VAV3, VDAC3, VPS13B, VPS29, WDR74, WIPF1, WSB1, XCL1, XCL2, YJU2B, YPEL3, YTHDF2, YWHAB, ZAP70, ZBTB1, ZBTB35, ZFAND2A, ZFAND5, ZMYM2, ZNF10, ZNF165, ZNF292, ZNF326, ZNF331, ZNF33B, ZNF44, ZNF552, ZNF638, ZNF652, ZNF660, ZNF76, ZSCAN18
Column: 41422_2020_445_MOESM11_ESM.xlsx-Cluster_2-MAST_differential_expression_analysis_between_cluster_2_vs_cluster_10; 41422_2020_445_MOESM11_ESM.xlsx-Cluster_10-MAST_differential_expression_analysis_between_cluster_10_vs_cluster_2
Caption: Supplementary Data S2

Genes (917): ABCA7, ABCB7, ABHD3, ABI1, ABTB1, ACAP1, ACD, ACOT7, ACP1, ACSF3, ACTB, ACTG1, ADCY7, ADGRE5, AEBP2, AFAP1L1, AHNAK, AHR, AIG1, AKAP13, ALDH3A2, ALDOC, ALG5, ALG8, ALKBH6, AMZ2, ANAPC11, ANAPC16, ANKRD10, ANKRD12, ANKRD49, ANXA6, AP1S1, AP2S1, APEX1, APH1B, APOBEC3G, APOL3, AQP3, ARAP2, ARF1, ARF5, ARF6, ARHGAP4, ARHGAP5, ARHGAP9, ARHGDIB, ARHGEF6, ARID5A, ARL13B, ARL5A, ARL6IP5, ARL6IP6, ASMTL, ASTE1, ATF4, ATG9B, ATP5F1B, ATP5F1C, ATP5IF1, ATP5MC2, ATP5ME, ATP5MG, ATP5PF, ATP6V1D, ATP9B, ATRAID, AVL9, B2M, B4GALT3, B9D2, BAG1, BATF, BBLN, BCAS2, BCAS3, BCAT2, BCKDHB, BCL7B, BCS1L, BET1L, BEX5, BHLHE40, BICC1, BIRC3, BLTP3B, BMAL1, BORCS5, BRD2, BRIX1, BROX, BST2, BTG1, BTG2, BUB3, BZW1, C1orf162, C5orf15, C6orf62, CA13, CA2, CAB39, CALHM2, CALM1, CALM2, CAPN1, CAPN12, CAPZA2, CARD16, CASC3, CASP1, CAT, CBR1, CBR4, CCDC174, CCDC77, CCL20, CCL5, CCNG1, CCNL1, CCR7, CCT3, CCT8, CD247, CD300C, CD300LF, CD3E, CD40LG, CD46, CD52, CD53, CD63, CD69, CD74, CD82, CD83, CDC37, CDC42SE2, CDK16, CENPT, CENPX, CEP68, CFAP20, CHCHD5, CHCHD7, CHLSN, CHMP6, CHP1, CHST11, CLDND1, CLEC2D, CLPTM1, CLSTN3, CMTM3, CNBP, CNDP2, CNOT6, CNOT6L, CNOT8, CNOT9, COMMD10, COMMD4, COPG1, CORO1A, COX6A1, COX7B, COX8A, CRADD, CRBN, CREBRF, CRTAM, CSNK1D, CSNK1G3, CSNK2A2, CSRNP1, CSTF1, CTDSP1, CTNNB1, CTSB, CTSC, CTSD, CTSO, CTSW, CUEDC2, CUTC, CWF19L2, CXCR4, CXXC1, CXXC5, CYB5R3, CYC1, CZIB, DAP3, DAXX, DAZAP2, DBNL, DCAF11, DCAF6, DCK, DDAH2, DDX10, DDX17, DDX3Y, DDX42, DECR1, DEGS1, DENND5A, DERA, DGKA, DGLUCY, DHRS1, DHRS3, DHRS7, DHX15, DHX30, DHX8, DLL1, DNAJB1, DNAJC3, DNAJC9, DNPH1, DOCK2, DOCK5, DOK7, DPM1, DPM3, DPP7, DRG1, DUS3L, DUSP11, DUSP2, DUSP22, DUSP6, DUT, DXO, DYNLL1, EAPP, ECH1, EDC3, EDF1, EEF1AKMT2, EEF1AKMT3, EEF2, EHD1, EIF1, EIF2A, EIF2B3, EIF2S3, EIF4G2, EIF5A, EIPR1, ELAPOR1, ELMO1, ELOVL1, EMC9, EML3, EMP3, EMSY, ENG, ENPP1, EPS15L1, EPS8L2, ERG28, ERGIC3, ERLEC1, ERN1, ERP29, ESYT1, ETFDH, ETS1, EXOSC1, EXOSC8, F2R, FAHD2A, FAM177A1, FASTK, FASTKD4, FBXO25, FBXO7, FBXO9, FCF1, FERMT3, FES, FGD3, FHL1, FIS1, FKBP5, FLII, FN3KRP, FNBP1, FOS, FOSB, FOXN2, FOXO1, FUNDC2, FURIN, FXR1, FXYD5, GABARAPL1, GABPB2, GADD45B, GALNT1, GALNT11, GAPDH, GCC2, GFUS, GGT1, GHITM, GIMAP4, GIMAP6, GMDS, GMFG, GNA15, GNL3, GNLY, GPAA1, GPAT4, GPATCH3, GPATCH8, GPR18, GPR68, GPX4, GRAMD1A, GRAMD2B, GSN, GSTP1, GTF2E1, GTF2H5, GTF3A, GTF3C1, GTF3C5, GYG1, H1-2, H2AC6, H2AZ1, H3-3B, H4C3, HACD3, HDAC6, HENMT1, HIF1A, HIF1AN, HLA-B, HLA-DMA, HLA-E, HMG20A, HNRNPL, HSD17B4, HSPA8, HSPD1, ICOS, IDH3B, IFITM1, IFITM3, IGFBP4, IK, IKBKE, IKZF1, IL18R1, IL1R1, IL2, IL23R, IL2RB, IL4R, INSIG2, IP6K2, IRF7, ISCU, ISG20, ISOC1, IST1, ITGB3BP, ITK, IVD, JADE2, JAML, JKAMP, JTB, JUN, JUNB, JUND, JUP, KANSL2, KCNAB2, KDM3A, KDM4C, KDM6B, KDSR, KLF10, KLF11, KLF6, KRT10, KRT81, KRT86, LAGE3, LAMTOR1, LARP4B, LAT2, LCLAT1, LDLRAD3, LDLRAD4, LDOC1, LEPROT, LHPP, LIF, LMNA, LPXN, LRRC41, LSM5, LTA, LTB, LTB4R, M6PR, MAD1L1, MAEA, MAFF, MAN2A2, MAPK8, MAPKAPK3, MAPRE2, MARK3, MATN2, MBD6, MCL1, MCRIP1, MED11, MED15, METTL23, MFN2, MFSD1, MGA, MGMT, MIF4GD, MIGA2, MLF2, MLLT10, MLST8, MNAT1, MOB3A, MORC3, MOV10, MPC1, MPDU1, MPG, MPST, MPZL1, MRPL13, MRPL16, MRPL18, MRPL27, MRPL32, MRPL33, MRPL48, MRPS14, MRPS31, MRPS7, MSN, MT-CO1, MT-CO2, MT-CO3, MT-ND1, MT-ND6, MTG2, MVB12B, MVP, MX1, MYADM, NAALADL1, NADSYN1, NAE1, NAGK, NAP1L4, NCOA1, NCR1, NDRG3, NDUFA1, NDUFA12, NDUFA2, NDUFA6, NDUFA9, NDUFAB1, NDUFAF1, NDUFB2, NDUFB8, NDUFC1, NDUFS2, NELL2, NFE2L2, NFKBIZ, NFYC, NGDN, NHERF1, NIBAN1, NINJ2, NIPSNAP1, NKIRAS2, NMD3, NMI, NMT2, NOL4L, NOP58, NOSIP, NPC1, NR1H2, NR2C2, NR2C2AP, NSMCE4A, NUB1, NUCB1, NUCB2, NUCLEOLIN, NUDC, NUDT5, NUP42, NUP85, NXF1, OAZ2, OCIAD2, ODF2, ORAI2, ORC3, OXSR1, P4HB, PABPC1, PACSIN2, PAM, PAN3, PAPOLA, PARP10, PBXIP1, PCBP3, PCDH9, PCED1A, PCGF3, PCID2, PCK2, PCNP, PDCD10, PDK3, PDLIM2, PEBP1, PEF1, PEX16, PFDN2, PFKP, PFN1, PGK1, PHB2, PHC3, PIH1D1, PIK3CD, PIK3IP1, PIM1, PIM2, PIN1, PIP4K2A, PITRM1, PLAAT4, PLCG2, PLD3, PLEKHB2, PLEKHF1, PLIN3, PLSCR1, PMVK, PNISR, PNP, POLG2, POLR1C, POLR2B, POLR3C, POMT1, PON2, POP5, PPCS, PPFIBP1, PPIE, PPIF, PPIL2, PPIP5K2, PPOX, PPP1CB, PPP1R15A, PPP1R7, PRAM1, PREX1, PRKAR1A, PRKAR2A, PRKCA, PRKCQ, PRKRA, PRMT7, PRPF6, PRPF8, PRPS1, PRPSAP2, PRR5, PRXL2B, PSEN1, PSMB6, PSMC3, PSMD1, PSMD10, PSMD13, PSMD2, PSMD4, PSMD5, PSME2, PSMG2, PSPC1, PSTPIP1, PTBP1, PTBP2, PTGDR, PTPN22, PTPN7, PTPRC, PUM2, PWWP2A, PWWP3A, QTRT1, R3HCC1, RAB10, RAB11B, RAB35, RABGGTA, RAD21, RAD54L2, RAP1GDS1, RARA, RARG, RASAL3, RASSF5, RBCK1, RBL2, RBM14, RBM17, RBM6, RCAN3, RCOR3, RESF1, RGCC, RGS1, RHOG, RIMKLB, RIPK2, RNF11, RNF111, RNF14, RNF167, RNF181, RNF34, RNF4, RNF40, ROGDI, RORC, RPF1, RPL10, RPL15, RPL18A, RPL21, RPL23, RPL30, RPL36, RPL5, RPLP0, RPLP1, RPLP2, RPS11, RPS13, RPS14, RPS16, RPS19BP1, RPS21, RPS24, RPS27L, RPS3, RPS4X, RPS4Y1, RPS6KA1, RSL1D1, RSPRY1, RUNX2, S100A11, S100A6, SAMD8, SAR1A, SASH3, SAXO6, SCAF11, SCAND1, SCLT1, SCML4, SCNM1, SCYL1, SDCBP, SDCCAG8, SEC13, SEC61A1, SECISBP2L, SEH1L, SELENOS, SELL, SERINC1, SESN1, SET, SFI1, SGK3, SGSM2, SGTA, SH2D1B, SH3BGRL, SH3BGRL3, SH3BP2, SH3TC1, SHARPIN, SIGLEC7, SLC25A38, SLC25A39, SLC25A5, SLC25A6, SLC35A5, SLC35B1, SLC35B2, SLC35F5, SLC39A10, SLC4A10, SLC67A2, SLC75A1, SLC8B1, SLIRP, SMAD3, SMAP2, SMARCA2, SMARCB1, SMC2, SMDT1, SNW1, SNX10, SNX20, SOAT1, SON, SP2, SPCS1, SPECC1, SPINK2, SPOCK2, SPOP, SPPL2B, SPRY1, SQSTM1, SRA1, SRI, SRRM2, SRSF3, SRSF6, SSNA1, SSR2, SSU72, STAG2, STIM1, STK10, STMP1, STRBP, STT3A, STX16, STXBP2, STXBP3, STYX, SUGP2, SUN1, SVIP, SYTL1, TAB2, TAF7, TAGLN2, TALDO1, TANGO2, TAP1, TAPBP, TBC1D10C, TBC1D15, TBCC, TBXAS1, TC2N, TCIRG1, TEFM, TENT2, TERF2IP, TEX264, TGIF1, THAP6, THYN1, TIMM23, TIMM8B, TLN1, TMBIM6, TMC8, TMED9, TMEM126B, TMEM156, TMEM175, TMEM179B, TMEM60, TMEM68, TMEM94, TMIGD2, TMSB10, TMSB4X, TMX1, TNFAIP3, TNFRSF18, TNFRSF25, TOM1, TOMM40, TP53, TP53I13, TPCN1, TPD52L2, TPM4, TRABD, TRADD, TRAF3IP3, TRAPPC1, TRAPPC6A, TRIAP1, TRIM21, TRIM27, TRIM28, TRIR, TRMT10B, TRPM7, TRPT1, TSC22D3, TSEN54, TSLIG1, TSPAN4, TTC1, TTC14, TTC39C, TUBB4B, TUFM, TUFT1, TULP4, TUT4, TXN, TXN2, TXNDC12, TYK2, TYMP, TYROBP, TYW1, TZMP1, U2SURP, UBA2, UBASH3A, UBE2B, UBE2D4, UBE2F, UBQLN1, UCP2, UFD1, UFL1, UFM1, UGGT1, UNC13D, UQCR10, UQCRH, UQCRQ, UROD, USP14, USP20, USP9Y, UTRN, UXT, VAMP2, VDAC1, VDAC3, VIM, VIRMA, VMA21, VMA22, VMP1, VPS51, VTA1, WASHC3, WASHC4, WBP2, WBP4, WDFY1, WDR7, WDR74, WIPF2, WIPI1, WTAP, XCL1, XCL2, XPNPEP1, YME1L1, YPEL2, YTHDF3, YWHAB, ZAP70, ZBTB16, ZCCHC17, ZFP36, ZFP36L2, ZNF143, ZNF181, ZNF195, ZNF292, ZNF362, ZNF441, ZNF493, ZNF664, ZNF706, ZNF778
Column: 41422_2020_445_MOESM11_ESM.xlsx-Cluster_4-MAST_differential_expression_analysis_between_cluster_4_vs_cluster_9; 41422_2020_445_MOESM11_ESM.xlsx-Cluster_9-MAST_differential_expression_analysis_between_cluster_9_vs_cluster_4
Caption: Supplementary Data S2

Paper: PMC8089104 (part 3 of 3)
